Paper: PMC3573157
Source: Rummagene, which extracts columns of genes from supplementary tables. Genes are given as human symbols even where the study used another organism, and not in the table's order.

Column: ol-05-02-0452.nxml--Gene; ol-05-02-0452.pdf-1-Gene
Caption: Notably, DNMT3b had a positive correlation with HDAC1 (ϱ=0.5158, P=0.0238) and HDAC2 (ϱ=0.4857, P=0.035; **Table II**)  Spearman’s correlations between the mRNA of class I HDACs, DNMT1 and DNMT3bHDAC1P-valueHDAC2HDAC3HDAC8DNMT1DNMT3aDNMT3b
Genes (5): HDAC2, HDAC3, HDAC8, DNMT1, HDAC1
